Gene lists read by software from the paper's tables and supplementary files (Rummagene). Names were converted to human gene symbols, whatever the organism studied; row order is not kept.

Genes (11): SELL, KLRK1, CD4, CCR7, CD19, CTLA4, CD8A, FCGR3B, CD27, NCAM1, NCR3
Column: v1.xml-Table_1-Specificity

Paper: PMC7744271
